Gene lists read by software from the paper's tables and supplementary files (Rummagene). Names were converted to human gene symbols, whatever the organism studied; row order is not kept.

Genes (197): ACACA, ACSS2, ADAM11, AIFM1, AP1M1, AP2M1, AR, ATF2, ATF3, BAZ1B, BCL10, BICRAL, BIRC2, BNIP3, BNIP3L, BRCA1, BSCL2, CACHD1, CALCOCO1, CAND2, CARD16, CARD6, CARHSP1, CASP1, CASP2, CASP8, CASP9, CCDC85B, CCDC92, CCHCR1, CCND1, CD40, CELF2, CFLAR, CHGB, CHMP5, CNOT1, CNOT2, CNOT3, CNOT4, CNOT8, CREBBP, CSN2, CSN3, CSNK2A2, CSNK2A3, CTNNB1, CUTC, DKC1, DNAAF5, DPPA2, DUSP16, DVL2, EEF2K, EGFR, EIF2B3, EIF4EBP1, ELK1, ENO2, ESR1, EXOSC4, EXOSC6, FAABTP, FABP4, FAM193B, FER, FEZ1, FLII, FOS, FOSL1, FXR2, GMNN, GNL3L, GNPTG, GTF3A, GTF3C2, GTF3C4, HK1, HMGA1, HNRNPK, HNRNPLL, HTRA2, IKBKB, IKBKG, IKZF5, INSL3, JDP2, JUN, JUNB, JUND, KATNA1, KDM4B, LDOC1, LIPE, LYPLA2, MAP3K14, MAPK1, MAPK11, MAPK14, MAPK8, MAPK9, MAPKAPK5, MATR3, MED10, MGLL, MOGS, NADSYN1, NCOA1, NFKB1, NLRP1, NOD1, NOVA1, NSFL1C, OGG1, OPTN, PAM16, PCBP1, PCBP2, PDCD10, PEBP1, PEX14, PHC1, PHC2, PLEKHB2, POLR2C, PSMD6, RAB11B, RAB3GAP1, RAB3GAP2, RAB6A, RAB8A, RANBP10, RBM11, RBM42, RIPK1, RIPK2, RLN1, RLN2, RLN3, RPL38, RPRD2, RXFP1, RXFP2, SAFB, SAFB2, SAP30L, SCMH1, SCYL2, SF3A1, SF3A3, SF3B2, SF3B4, SFMBT1, SMAD3, SMARCA4, SMARCC2, SMARCD1, SMG1, SMG5, SRGAP3, STAR, STAT3, STC2, TBC1D25, TCERG1, TICAM1, TMEM11, TMF1, TNFAIP3, TNFRSF1A, TRAF1, TRAF2, TRAF4, TRAF6, TRIP4, TWF2, UBE2R2, UGP2, UPF1, UPF2, UPF3A, UPF3B, URGCP, USE1, USF1, VDAC1, VDAC2, WDR7, XAB2, XRCC1, XRN1, ZFAND5, ZMIZ1, ZNF142, ZNF165, ZNF250, ZNF91
Column: 12920_2015_111_MOESM4_ESM.xlsx-Sheet1-Table_S3_Individual_Gene_Comparison_Between_GWI_and_HC_in_Affected_Modules_Bold_p_0_05_Green_FC_1_5_Red_FC_-1_5_Blue_PharmGKB_Druggable_Gene

Paper: PMC4495687
